Paper: PMC3558793
Source: Rummagene, which extracts columns of genes from supplementary tables. Genes are given as human symbols even where the study used another organism, and not in the table's order.

Column: sms0023-0031.nxml--Gene_name
Caption: and used with either specifically designed fluorogenic probes, a universal probe, or SYBR green (**Table 1**)  Primers and probes used for quantitative real-time PCR18SGAPDHCOL1A1COL1A2CTGFIGF1IL6IL6RTGFb1TGFb2TGFb3
Genes (7): IGF1, COL1A1, CCN2, GAPDH, IL6R, IL6, COL1A2
